Paper: PMC8501630 (part 9 of 9)
Source: Rummagene, which extracts columns of genes from supplementary tables. Genes are given as human symbols even where the study used another organism, and not in the table's order.

Column: 12885_2021_8811_MOESM2_ESM.xlsx-recurrent-aberrations-ascat-fre-Unnamed_578
Caption: DNA copy number profiles with numerous recurrent alterations observed in almost all chromosomes (Fig. **2**)  Additional file 2. Recurrent aberrant regions and associated genes
Genes (7): MRPL9 NRARP PRELID1 RAB33A SNX33 TMEM101 ZNF558

Column: 12885_2021_8811_MOESM2_ESM.xlsx-recurrent-aberrations-ascat-fre-Unnamed_579
Caption: DNA copy number profiles with numerous recurrent alterations observed in almost all chromosomes (Fig. **2**)  Additional file 2. Recurrent aberrant regions and associated genes
Genes (7): MRPS14 NTNG2 PRELID2 RAB39B SLC38A12 SORD ZNF559

Column: 12885_2021_8811_MOESM2_ESM.xlsx-recurrent-aberrations-ascat-fre-Unnamed_580
Caption: DNA copy number profiles with numerous recurrent alterations observed in almost all chromosomes (Fig. **2**)  Additional file 2. Recurrent aberrant regions and associated genes
Genes (5): AFG2B MRPS21 NTRK2 RAB40AL ZNF560

Column: 12885_2021_8811_MOESM2_ESM.xlsx-recurrent-aberrations-ascat-fre-Unnamed_581
Caption: DNA copy number profiles with numerous recurrent alterations observed in almost all chromosomes (Fig. **2**)  Additional file 2. Recurrent aberrant regions and associated genes
Genes (7): MSTO1 NUDT2 PROP1 RAB41 SPATS1 TMEM106A ZNF561

Column: 12885_2021_8811_MOESM2_ESM.xlsx-recurrent-aberrations-ascat-fre-Unnamed_582
Caption: DNA copy number profiles with numerous recurrent alterations observed in almost all chromosomes (Fig. **2**)  Additional file 2. Recurrent aberrant regions and associated genes
Genes (6): NUP188 PRR16 RAB9A SPESP1 TMEM235 ZNF562

Column: 12885_2021_8811_MOESM2_ESM.xlsx-recurrent-aberrations-ascat-fre-Unnamed_583
Caption: DNA copy number profiles with numerous recurrent alterations observed in almost all chromosomes (Fig. **2**)  Additional file 2. Recurrent aberrant regions and associated genes
Genes (7): MTMR11 NUP214 PRR7 RAB9B SPG11 TMEM92 ZNF563

Column: 12885_2021_8811_MOESM2_ESM.xlsx-recurrent-aberrations-ascat-fre-Unnamed_584
Caption: DNA copy number profiles with numerous recurrent alterations observed in almost all chromosomes (Fig. **2**)  Additional file 2. Recurrent aberrant regions and associated genes
Genes (7): MTR NXNL2 PRRC1 RAI2 SPG21 TMUB2 ZNF564

Column: 12885_2021_8811_MOESM2_ESM.xlsx-recurrent-aberrations-ascat-fre-Unnamed_585
Caption: DNA copy number profiles with numerous recurrent alterations observed in almost all chromosomes (Fig. **2**)  Additional file 2. Recurrent aberrant regions and associated genes
Genes (7): MTX1 OBP2A PSD2 RAP2C SPINT1 TNRC6C ZNF57

Column: 12885_2021_8811_MOESM2_ESM.xlsx-recurrent-aberrations-ascat-fre-Unnamed_586
Caption: DNA copy number profiles with numerous recurrent alterations observed in almost all chromosomes (Fig. **2**)  Additional file 2. Recurrent aberrant regions and associated genes
Genes (7): MUC1 OBP2B PTCD2 RBBP7 SPPL2A TOB1 ZNF625

Column: 12885_2021_8811_MOESM2_ESM.xlsx-recurrent-aberrations-ascat-fre-Unnamed_587
Caption: DNA copy number profiles with numerous recurrent alterations observed in almost all chromosomes (Fig. **2**)  Additional file 2. Recurrent aberrant regions and associated genes
Genes (7): MYBPH ODF2 PTTG1 RBM10 SPRED1 TOM1L1 ZNF626

Column: 12885_2021_8811_MOESM2_ESM.xlsx-recurrent-aberrations-ascat-fre-Unnamed_588
Caption: DNA copy number profiles with numerous recurrent alterations observed in almost all chromosomes (Fig. **2**)  Additional file 2. Recurrent aberrant regions and associated genes
Genes (7): MYOC OGN PURA RBM3 SPTBN5 TRIM25 ZNF627

Column: 12885_2021_8811_MOESM2_ESM.xlsx-recurrent-aberrations-ascat-fre-Unnamed_589
Caption: DNA copy number profiles with numerous recurrent alterations observed in almost all chromosomes (Fig. **2**)  Additional file 2. Recurrent aberrant regions and associated genes
Genes (7): MYOG OLFM1 PWWP2A RBM41 SQOR TRIM37 ZNF653

Column: 12885_2021_8811_MOESM2_ESM.xlsx-recurrent-aberrations-ascat-fre-Unnamed_590
Caption: DNA copy number profiles with numerous recurrent alterations observed in almost all chromosomes (Fig. **2**)  Additional file 2. Recurrent aberrant regions and associated genes
Genes (7): NAV1 OLFML2A RAB24 RBMX SRP14 TRIM47 ZNF675

Column: 12885_2021_8811_MOESM2_ESM.xlsx-recurrent-aberrations-ascat-fre-Unnamed_591
Caption: DNA copy number profiles with numerous recurrent alterations observed in almost all chromosomes (Fig. **2**)  Additional file 2. Recurrent aberrant regions and associated genes
Genes (7): NBPF10 OMD RAB3C RBMX2 ST8SIA2 TRIM65 ZNF676

Column: 12885_2021_8811_MOESM2_ESM.xlsx-recurrent-aberrations-ascat-fre-Unnamed_592
Caption: DNA copy number profiles with numerous recurrent alterations observed in almost all chromosomes (Fig. **2**)  Additional file 2. Recurrent aberrant regions and associated genes
Genes (6): NBPF11 OR13C2 RBMXL3 STARD5 TSEN54 ZNF681

Column: 12885_2021_8811_MOESM2_ESM.xlsx-recurrent-aberrations-ascat-fre-Unnamed_593
Caption: DNA copy number profiles with numerous recurrent alterations observed in almost all chromosomes (Fig. **2**)  Additional file 2. Recurrent aberrant regions and associated genes
Genes (7): NBPF14 OR13C3 RAD17 RENBP STARD9 TSPAN10 ZNF682

Column: 12885_2021_8811_MOESM2_ESM.xlsx-recurrent-aberrations-ascat-fre-Unnamed_594
Caption: DNA copy number profiles with numerous recurrent alterations observed in almost all chromosomes (Fig. **2**)  Additional file 2. Recurrent aberrant regions and associated genes
Genes (7): NBPF15 ODAD4 OR13C4 RAD50 REPS2 STOML1 ZNF69

Column: 12885_2021_8811_MOESM2_ESM.xlsx-recurrent-aberrations-ascat-fre-Unnamed_595
Caption: DNA copy number profiles with numerous recurrent alterations observed in almost all chromosomes (Fig. **2**)  Additional file 2. Recurrent aberrant regions and associated genes
Genes (7): NCF2 OR13C5 RANBP17 RTL9 STRA6 TTLL6 ZNF699

Column: 12885_2021_8811_MOESM2_ESM.xlsx-recurrent-aberrations-ascat-fre-Unnamed_596
Caption: DNA copy number profiles with numerous recurrent alterations observed in almost all chromosomes (Fig. **2**)  Additional file 2. Recurrent aberrant regions and associated genes
Genes (6): OR13C8 RAPGEF6 RTL5 STRC TTYH2 ZNF700

Column: 12885_2021_8811_MOESM2_ESM.xlsx-recurrent-aberrations-ascat-fre-Unnamed_597
Caption: DNA copy number profiles with numerous recurrent alterations observed in almost all chromosomes (Fig. **2**)  Additional file 2. Recurrent aberrant regions and associated genes
Genes (6): OR13C9 RARS1 RGN SV2B TUBD1 ZNF708

Column: 12885_2021_8811_MOESM2_ESM.xlsx-recurrent-aberrations-ascat-fre-Unnamed_598
Caption: DNA copy number profiles with numerous recurrent alterations observed in almost all chromosomes (Fig. **2**)  Additional file 2. Recurrent aberrant regions and associated genes
Genes (6): OR13D1 RASA1 RHOXF1 SYNM TUBG1 ZNF709

Column: 12885_2021_8811_MOESM2_ESM.xlsx-recurrent-aberrations-ascat-fre-Unnamed_599
Caption: DNA copy number profiles with numerous recurrent alterations observed in almost all chromosomes (Fig. **2**)  Additional file 2. Recurrent aberrant regions and associated genes
Genes (6): OR13F1 RASGEF1C RHOXF2 TARS3 TUBG2 ZNF714

Column: 12885_2021_8811_MOESM2_ESM.xlsx-recurrent-aberrations-ascat-fre-Unnamed_600
Caption: DNA copy number profiles with numerous recurrent alterations observed in almost all chromosomes (Fig. **2**)  Additional file 2. Recurrent aberrant regions and associated genes
Genes (6): OR13J1 RASGRF2 RIBC1 TBC1D21 UBE2O ZNF728

Column: 12885_2021_8811_MOESM2_ESM.xlsx-recurrent-aberrations-ascat-fre-Unnamed_601
Caption: DNA copy number profiles with numerous recurrent alterations observed in almost all chromosomes (Fig. **2**)  Additional file 2. Recurrent aberrant regions and associated genes
Genes (6): OR1B1 RBM22 RIPPLY1 TBC1D2B UBE2Z ZNF729

Column: 12885_2021_8811_MOESM2_ESM.xlsx-recurrent-aberrations-ascat-fre-Unnamed_602
Caption: DNA copy number profiles with numerous recurrent alterations observed in almost all chromosomes (Fig. **2**)  Additional file 2. Recurrent aberrant regions and associated genes
Genes (7): NCSTN OR1J1 RBM27 RLIM TCF12 UBTF ZNF730

Column: 12885_2021_8811_MOESM2_ESM.xlsx-recurrent-aberrations-ascat-fre-Unnamed_603
Caption: DNA copy number profiles with numerous recurrent alterations observed in almost all chromosomes (Fig. **2**)  Additional file 2. Recurrent aberrant regions and associated genes
Genes (7): NDUFS2 OR1J2 REEP2 RNF113A TEX9 UNC13D ZNF737

Column: 12885_2021_8811_MOESM2_ESM.xlsx-recurrent-aberrations-ascat-fre-Unnamed_604
Caption: DNA copy number profiles with numerous recurrent alterations observed in almost all chromosomes (Fig. **2**)  Additional file 2. Recurrent aberrant regions and associated genes
Genes (7): NEK2 OR1J4 REEP5 RNF128 TGM5 UNK ZNF738

Column: 12885_2021_8811_MOESM2_ESM.xlsx-recurrent-aberrations-ascat-fre-Unnamed_605
Caption: DNA copy number profiles with numerous recurrent alterations observed in almost all chromosomes (Fig. **2**)  Additional file 2. Recurrent aberrant regions and associated genes
Genes (6): NEK7 OR1K1 RELL2 TGM7 USH1G ZNF763

Column: 12885_2021_8811_MOESM2_ESM.xlsx-recurrent-aberrations-ascat-fre-Unnamed_606
Caption: DNA copy number profiles with numerous recurrent alterations observed in almost all chromosomes (Fig. **2**)  Additional file 2. Recurrent aberrant regions and associated genes
Genes (7): NENF OR1L1 RFESD RP2 THAP10 USP32 ZNF77

Column: 12885_2021_8811_MOESM2_ESM.xlsx-recurrent-aberrations-ascat-fre-Unnamed_607
Caption: DNA copy number profiles with numerous recurrent alterations observed in almost all chromosomes (Fig. **2**)  Additional file 2. Recurrent aberrant regions and associated genes
Genes (6): NES OR1L3 RGMB RPA4 THBS1 USP36

Column: 12885_2021_8811_MOESM2_ESM.xlsx-recurrent-aberrations-ascat-fre-Unnamed_608
Caption: DNA copy number profiles with numerous recurrent alterations observed in almost all chromosomes (Fig. **2**)  Additional file 2. Recurrent aberrant regions and associated genes
Genes (7): ARHGEF28 NFASC OR1L4 RPGR THSD4 UTP18 ZNF791

Column: 12885_2021_8811_MOESM2_ESM.xlsx-recurrent-aberrations-ascat-fre-Unnamed_609
Caption: DNA copy number profiles with numerous recurrent alterations observed in almost all chromosomes (Fig. **2**)  Additional file 2. Recurrent aberrant regions and associated genes
Genes (7): NHLH1 OR1L6 RGS14 RPL10 TIPIN UTS2R ZNF799

Column: 12885_2021_8811_MOESM2_ESM.xlsx-recurrent-aberrations-ascat-fre-Unnamed_610
Caption: DNA copy number profiles with numerous recurrent alterations observed in almost all chromosomes (Fig. **2**)  Additional file 2. Recurrent aberrant regions and associated genes
Genes (6): NID1 OR1L8 RGS7BP RPL36A TJP1 VAT1

Column: 12885_2021_8811_MOESM2_ESM.xlsx-recurrent-aberrations-ascat-fre-Unnamed_611
Caption: DNA copy number profiles with numerous recurrent alterations observed in almost all chromosomes (Fig. **2**)  Additional file 2. Recurrent aberrant regions and associated genes
Genes (7): NIT1 OR1N1 RHOBTB3 RPL36A-HNRNPH2 TLE3 VEZF1 ZNF823

Column: 12885_2021_8811_MOESM2_ESM.xlsx-recurrent-aberrations-ascat-fre-Unnamed_612
Caption: DNA copy number profiles with numerous recurrent alterations observed in almost all chromosomes (Fig. **2**)  Additional file 2. Recurrent aberrant regions and associated genes
Genes (6): NLRP3 OR1N2 RIOK2 RPL39 TLN2 VMP1

Column: 12885_2021_8811_MOESM2_ESM.xlsx-recurrent-aberrations-ascat-fre-Unnamed_613
Caption: DNA copy number profiles with numerous recurrent alterations observed in almost all chromosomes (Fig. **2**)  Additional file 2. Recurrent aberrant regions and associated genes
Genes (7): NME7 OR1Q1 RMND5B RPS4X TM2D3 VPS25 ZNF844

Column: 12885_2021_8811_MOESM2_ESM.xlsx-recurrent-aberrations-ascat-fre-Unnamed_614
Caption: DNA copy number profiles with numerous recurrent alterations observed in almost all chromosomes (Fig. **2**)  Additional file 2. Recurrent aberrant regions and associated genes
Genes (7): NMNAT2 OR2K2 RNF130 RPS6KA3 TM6SF1 WBP2 ZNF846

Column: 12885_2021_8811_MOESM2_ESM.xlsx-recurrent-aberrations-ascat-fre-Unnamed_615
Caption: DNA copy number profiles with numerous recurrent alterations observed in almost all chromosomes (Fig. **2**)  Additional file 2. Recurrent aberrant regions and associated genes
Genes (6): NOS1AP OR2S2 RPS6KA6 TMC3 WDR45B ZNF85

Column: 12885_2021_8811_MOESM2_ESM.xlsx-recurrent-aberrations-ascat-fre-Unnamed_616
Caption: DNA copy number profiles with numerous recurrent alterations observed in almost all chromosomes (Fig. **2**)  Additional file 2. Recurrent aberrant regions and associated genes
Genes (6): OR5C1 RNF14 RRAGB TMCO5A WFIKKN2 ZNF878

Column: 12885_2021_8811_MOESM2_ESM.xlsx-recurrent-aberrations-ascat-fre-Unnamed_617
Caption: DNA copy number profiles with numerous recurrent alterations observed in almost all chromosomes (Fig. **2**)  Additional file 2. Recurrent aberrant regions and associated genes
Genes (7): NPHS2 ORM1 RNF145 RS1 TMED3 WIPI1 ZNF90

Column: 12885_2021_8811_MOESM2_ESM.xlsx-recurrent-aberrations-ascat-fre-Unnamed_618
Caption: DNA copy number profiles with numerous recurrent alterations observed in almost all chromosomes (Fig. **2**)  Additional file 2. Recurrent aberrant regions and associated genes
Genes (7): NPL ORM2 RNF180 S100G TMEM202 WNK4 ZNF91

Column: 12885_2021_8811_MOESM2_ESM.xlsx-recurrent-aberrations-ascat-fre-Unnamed_619
Caption: DNA copy number profiles with numerous recurrent alterations observed in almost all chromosomes (Fig. **2**)  Additional file 2. Recurrent aberrant regions and associated genes
Genes (7): NPR1 OSTF1 RNF44 SAGE1 TMEM62 WNT3 ZNF93

Column: 12885_2021_8811_MOESM2_ESM.xlsx-recurrent-aberrations-ascat-fre-Unnamed_620
Caption: DNA copy number profiles with numerous recurrent alterations observed in almost all chromosomes (Fig. **2**)  Additional file 2. Recurrent aberrant regions and associated genes
Genes (7): EMC4 NR1I3 PAEP RPL26L1 SASH3 WNT9B ZNF99

Column: 12885_2021_8811_MOESM2_ESM.xlsx-recurrent-aberrations-ascat-fre-Unnamed_621
Caption: DNA copy number profiles with numerous recurrent alterations observed in almost all chromosomes (Fig. **2**)  Additional file 2. Recurrent aberrant regions and associated genes
Genes (6): NR5A2 PALM2AKAP2 RPS14 SAT1 TMEM87A ZNRF4

Column: 12885_2021_8811_MOESM2_ESM.xlsx-recurrent-aberrations-ascat-fre-Unnamed_622
Caption: DNA copy number profiles with numerous recurrent alterations observed in almost all chromosomes (Fig. **2**)  Additional file 2. Recurrent aberrant regions and associated genes
Genes (6): NSL1 PAPPA RPS23 SATL1 TMOD2 ZSWIM4

Column: 12885_2021_8811_MOESM2_ESM.xlsx-recurrent-aberrations-ascat-fre-Unnamed_624
Caption: DNA copy number profiles with numerous recurrent alterations observed in almost all chromosomes (Fig. **2**)  Additional file 2. Recurrent aberrant regions and associated genes
Genes (6): NTRK1 PBX3 S100Z SCML1 TIPE3 XYLT2

Column: 12885_2021_8811_MOESM2_ESM.xlsx-recurrent-aberrations-ascat-fre-Unnamed_625
Caption: DNA copy number profiles with numerous recurrent alterations observed in almost all chromosomes (Fig. **2**)  Additional file 2. Recurrent aberrant regions and associated genes
Genes (5): NUAK2 SAP30L SCML2 TP53BP1 YPEL2

Column: 12885_2021_8811_MOESM2_ESM.xlsx-recurrent-aberrations-ascat-fre-Unnamed_626
Caption: DNA copy number profiles with numerous recurrent alterations observed in almost all chromosomes (Fig. **2**)  Additional file 2. Recurrent aberrant regions and associated genes
Genes (5): NUCKS1 PCSK5 SAR1B TPM1 ZACN

Column: 12885_2021_8811_MOESM2_ESM.xlsx-recurrent-aberrations-ascat-fre-Unnamed_627
Caption: DNA copy number profiles with numerous recurrent alterations observed in almost all chromosomes (Fig. **2**)  Additional file 2. Recurrent aberrant regions and associated genes
Genes (6): NUDT17 PDCD1LG2 SCAMP1 SERPINA7 TRIM69 ZNF385C

Column: 12885_2021_8811_MOESM2_ESM.xlsx-recurrent-aberrations-ascat-fre-Unnamed_628
Caption: DNA copy number profiles with numerous recurrent alterations observed in almost all chromosomes (Fig. **2**)  Additional file 2. Recurrent aberrant regions and associated genes
Genes (6): NUF2 PDCL SCGB3A1 SH2D1A TRIP4 ZNF652

Column: 12885_2021_8811_MOESM2_ESM.xlsx-recurrent-aberrations-ascat-fre-Unnamed_629
Caption: DNA copy number profiles with numerous recurrent alterations observed in almost all chromosomes (Fig. **2**)  Additional file 2. Recurrent aberrant regions and associated genes
Genes (6): NUP133 PGM5 SCGB3A2 SH3BGRL TRPM1 ZNF750

Column: 12885_2021_8811_MOESM2_ESM.xlsx-recurrent-aberrations-ascat-fre-Unnamed_631
Caption: DNA copy number profiles with numerous recurrent alterations observed in almost all chromosomes (Fig. **2**)  Additional file 2. Recurrent aberrant regions and associated genes
Genes (5): NVL PHF19 SEMA6A SHROOM2 TSPAN3

Column: 12885_2021_8811_MOESM2_ESM.xlsx-recurrent-aberrations-ascat-fre-Unnamed_633
Caption: DNA copy number profiles with numerous recurrent alterations observed in almost all chromosomes (Fig. **2**)  Additional file 2. Recurrent aberrant regions and associated genes
Genes (5): OBSCN PHPT1 SERF1A SLC10A3 TTC23

Column: 12885_2021_8811_MOESM2_ESM.xlsx-recurrent-aberrations-ascat-fre-Unnamed_636
Caption: DNA copy number profiles with numerous recurrent alterations observed in almost all chromosomes (Fig. **2**)  Additional file 2. Recurrent aberrant regions and associated genes
Genes (5): OLFML2B PIP5K1B SFXN1 SLC25A43 TUBGCP5

Column: 12885_2021_8811_MOESM2_ESM.xlsx-recurrent-aberrations-ascat-fre-Unnamed_637
Caption: DNA copy number profiles with numerous recurrent alterations observed in almost all chromosomes (Fig. **2**)  Additional file 2. Recurrent aberrant regions and associated genes
Genes (5): OPN3 PIP5KL1 SGCD SLC25A5 TYRO3

Column: 12885_2021_8811_MOESM2_ESM.xlsx-recurrent-aberrations-ascat-fre-Unnamed_639
Caption: DNA copy number profiles with numerous recurrent alterations observed in almost all chromosomes (Fig. **2**)  Additional file 2. Recurrent aberrant regions and associated genes
Genes (5): OR10J1 PLAA SH3PXD2B SLC38A5 UACA

Column: 12885_2021_8811_MOESM2_ESM.xlsx-recurrent-aberrations-ascat-fre-Unnamed_644
Caption: DNA copy number profiles with numerous recurrent alterations observed in almost all chromosomes (Fig. **2**)  Additional file 2. Recurrent aberrant regions and associated genes
Genes (5): MTREX OR10R2 POLR1E SLC9A7 UBE3A

Column: 12885_2021_8811_MOESM2_ESM.xlsx-recurrent-aberrations-ascat-fre-Unnamed_646
Caption: DNA copy number profiles with numerous recurrent alterations observed in almost all chromosomes (Fig. **2**)  Additional file 2. Recurrent aberrant regions and associated genes
Genes (5): OR10T2 PLPP6 SLC12A2 SLITRK4 UBR1

Column: 12885_2021_8811_MOESM2_ESM.xlsx-recurrent-aberrations-ascat-fre-Unnamed_647
Caption: DNA copy number profiles with numerous recurrent alterations observed in almost all chromosomes (Fig. **2**)  Additional file 2. Recurrent aberrant regions and associated genes
Genes (5): OR10X1 PLPP7 SLC22A4 SMARCA1 ULK3

Column: 12885_2021_8811_MOESM2_ESM.xlsx-recurrent-aberrations-ascat-fre-Unnamed_648
Caption: DNA copy number profiles with numerous recurrent alterations observed in almost all chromosomes (Fig. **2**)  Additional file 2. Recurrent aberrant regions and associated genes
Genes (5): OR10Z1 PTPA SLC22A5 SMC1A UNC13C

Column: 12885_2021_8811_MOESM2_ESM.xlsx-recurrent-aberrations-ascat-fre-Unnamed_649
Caption: DNA copy number profiles with numerous recurrent alterations observed in almost all chromosomes (Fig. **2**)  Additional file 2. Recurrent aberrant regions and associated genes
Genes (5): OR11L1 PPP3R2 PPP4R3C SLC23A1 UNC45A

Column: 12885_2021_8811_MOESM2_ESM.xlsx-recurrent-aberrations-ascat-fre-Unnamed_651
Caption: DNA copy number profiles with numerous recurrent alterations observed in almost all chromosomes (Fig. **2**)  Additional file 2. Recurrent aberrant regions and associated genes
Genes (5): OR14A16 PRDM12 SLC25A46 SMS USP3

Column: 12885_2021_8811_MOESM2_ESM.xlsx-recurrent-aberrations-ascat-fre-Unnamed_652
Caption: DNA copy number profiles with numerous recurrent alterations observed in almost all chromosomes (Fig. **2**)  Additional file 2. Recurrent aberrant regions and associated genes
Genes (5): OR14C36 PRKACG SLC25A48 SNX12 USP50

Column: 12885_2021_8811_MOESM2_ESM.xlsx-recurrent-aberrations-ascat-fre-Unnamed_654
Caption: DNA copy number profiles with numerous recurrent alterations observed in almost all chromosomes (Fig. **2**)  Additional file 2. Recurrent aberrant regions and associated genes
Genes (5): OR1C1 PRPF4 SLC27A6 SPACA5 VPS13C

Column: 12885_2021_8811_MOESM2_ESM.xlsx-recurrent-aberrations-ascat-fre-Unnamed_655
Caption: DNA copy number profiles with numerous recurrent alterations observed in almost all chromosomes (Fig. **2**)  Additional file 2. Recurrent aberrant regions and associated genes
Genes (5): OR2AK2 PRRC2B SLC30A5 SPANXA1 VPS18

Column: 12885_2021_8811_MOESM2_ESM.xlsx-recurrent-aberrations-ascat-fre-Unnamed_656
Caption: DNA copy number profiles with numerous recurrent alterations observed in almost all chromosomes (Fig. **2**)  Additional file 2. Recurrent aberrant regions and associated genes
Genes (5): OR2B11 PRRX2 SLC34A1 SPANXB1 VPS33B

Column: 12885_2021_8811_MOESM2_ESM.xlsx-recurrent-aberrations-ascat-fre-Unnamed_657
Caption: DNA copy number profiles with numerous recurrent alterations observed in almost all chromosomes (Fig. **2**)  Additional file 2. Recurrent aberrant regions and associated genes
Genes (5): OR2C3 PRSS3 SLC35A4 SPANXN1 VPS39

Column: 12885_2021_8811_MOESM2_ESM.xlsx-recurrent-aberrations-ascat-fre-Unnamed_658
Caption: DNA copy number profiles with numerous recurrent alterations observed in almost all chromosomes (Fig. **2**)  Additional file 2. Recurrent aberrant regions and associated genes
Genes (5): OR2G2 PRUNE2 SKIC8 SLC36A1 SPANXN2

Column: 12885_2021_8811_MOESM2_ESM.xlsx-recurrent-aberrations-ascat-fre-Unnamed_659
Caption: DNA copy number profiles with numerous recurrent alterations observed in almost all chromosomes (Fig. **2**)  Additional file 2. Recurrent aberrant regions and associated genes
Genes (5): OR2G3 PSAT1 SLC36A2 SPANXN3 WDR72

Column: 12885_2021_8811_MOESM2_ESM.xlsx-recurrent-aberrations-ascat-fre-Unnamed_660
Caption: DNA copy number profiles with numerous recurrent alterations observed in almost all chromosomes (Fig. **2**)  Additional file 2. Recurrent aberrant regions and associated genes
Genes (5): OR2G6 PSIP1 SLC36A3 SPANXN4 WDR73

Column: 12885_2021_8811_MOESM2_ESM.xlsx-recurrent-aberrations-ascat-fre-Unnamed_661
Caption: DNA copy number profiles with numerous recurrent alterations observed in almost all chromosomes (Fig. **2**)  Additional file 2. Recurrent aberrant regions and associated genes
Genes (5): OR2L13 PSMB7 SLC38A9 SPANXN5 WDR76

Column: 12885_2021_8811_MOESM2_ESM.xlsx-recurrent-aberrations-ascat-fre-Unnamed_663
Caption: DNA copy number profiles with numerous recurrent alterations observed in almost all chromosomes (Fig. **2**)  Additional file 2. Recurrent aberrant regions and associated genes
Genes (5): OR2L2 PTAR1 SLC6A7 SPIN3 WHAMM

Column: 12885_2021_8811_MOESM2_ESM.xlsx-recurrent-aberrations-ascat-fre-Unnamed_677
Caption: DNA copy number profiles with numerous recurrent alterations observed in almost all chromosomes (Fig. **2**)  Additional file 2. Recurrent aberrant regions and associated genes
Genes (5): OR2T33 RAB14 SNX18 STAG2 ZFYVE19

Column: 12885_2021_8811_MOESM2_ESM.xlsx-recurrent-aberrations-ascat-fre-Unnamed_678
Caption: DNA copy number profiles with numerous recurrent alterations observed in almost all chromosomes (Fig. **2**)  Additional file 2. Recurrent aberrant regions and associated genes
Genes (5): OR2T34 RABEPK SNX2 STARD8 ZNF280D

Column: 12885_2021_8811_MOESM2_ESM.xlsx-recurrent-aberrations-ascat-fre-Unnamed_679
Caption: DNA copy number profiles with numerous recurrent alterations observed in almost all chromosomes (Fig. **2**)  Additional file 2. Recurrent aberrant regions and associated genes
Genes (5): OR2T4 RABGAP1 SNX24 STS ZNF592

Column: 12885_2021_8811_MOESM2_ESM.xlsx-recurrent-aberrations-ascat-fre-Unnamed_680
Caption: DNA copy number profiles with numerous recurrent alterations observed in almost all chromosomes (Fig. **2**)  Additional file 2. Recurrent aberrant regions and associated genes
Genes (5): OR2T5 RAD23B SOX30 SUV39H1 ZNF609

Column: 12885_2021_8811_MOESM2_ESM.xlsx-recurrent-aberrations-ascat-fre-Unnamed_681
Caption: DNA copy number profiles with numerous recurrent alterations observed in almost all chromosomes (Fig. **2**)  Additional file 2. Recurrent aberrant regions and associated genes
Genes (5): OR2T6 RALGDS SPARC SYAP1 ZNF710

Column: 12885_2021_8811_MOESM2_ESM.xlsx-recurrent-aberrations-ascat-fre-Unnamed_682
Caption: DNA copy number profiles with numerous recurrent alterations observed in almost all chromosomes (Fig. **2**)  Additional file 2. Recurrent aberrant regions and associated genes
Genes (5): OR2T8 RALGPS1 SPATA24 SYN1 ZNF770

Column: 12885_2021_8811_MOESM2_ESM.xlsx-recurrent-aberrations-ascat-fre-Unnamed_683
Caption: DNA copy number profiles with numerous recurrent alterations observed in almost all chromosomes (Fig. **2**)  Additional file 2. Recurrent aberrant regions and associated genes
Genes (5): OR2W3 RANBP6 SPATA9 SYP ZNF774

Column: 12885_2021_8811_MOESM2_ESM.xlsx-recurrent-aberrations-ascat-fre-Unnamed_685
Caption: DNA copy number profiles with numerous recurrent alterations observed in almost all chromosomes (Fig. **2**)  Additional file 2. Recurrent aberrant regions and associated genes
Genes (5): OR6F1 RASEF SPINK13 SYTL5 ZSCAN29

Column: 12885_2021_8811_MOESM2_ESM.xlsx-recurrent-aberrations-ascat-fre-Unnamed_686
Caption: DNA copy number profiles with numerous recurrent alterations observed in almost all chromosomes (Fig. **2**)  Additional file 2. Recurrent aberrant regions and associated genes
Genes (5): OR6K2 RBM18 SPINK14 TAB3 ZWILCH
